Paper: PMC9891252
Gene lists read by software from the paper's tables and supplementary files (Rummagene). Names were converted to human gene symbols, whatever the organism studied; row order is not kept.

Column: supp_079469.122_Supplemental_Table_1.xlsx-HS_semiextract_stress-Unnamed_1
Genes (510): CEMIP2, MRPS23, TOPORS, CPNE1, SRSF7, RTCA, CCNC, ZMAT2, AGPS, SNRPF, TBCA, MTMR3, THOC7, RPL22L1, GCNA, SMAP2, MTF2, MTMR2, HSPH1, SMARCA2, ZNF266, RBM25, ARK2N, NFAT5, YIPF6, TOMM20, TTC19, GRPEL1, ABCF3, SESN2, SOCS2, OTX2, TCEAL4, RPL7L1, AAGAB, SAAL1, MAIP1, PTPRU, TOMM70, ARIH1, TANC2, MAP3K7, RELCH, ILRUN, PLK1, MVB12A, ABCC1, NDUFS1, PPHLN1, RPL39, CCNL2, MIS18A, PSMC3IP, AQR, PTBP3, SFT2D1, GON4L, OPA1, CCDC194, AKIRIN2, LETMD1, BRAP, BRF2, NFX1, SEC11A, SNRPD1, SRSF4, KTN1, SENP6, MRPL13, GFM2, BDP1, NOL10, EIF2B5, ATP11C, RNF20, SMC5, UBAC1, ZCCHC7, SAP30BP, GOLPH3, MRPS18A, ZNF138, OCIAD1, MCM10, AFF1, TAF11, WDR77, POLD3, CCDC81, RPL34, DERA, RPSA, POMP, STEEP1, SOS1, SELENOW, ZNF12, CSNK1G3, POLE, CENPA, TSR2, PAQR4, COL4A5, PRPF40A, ASPM, NUFIP2, FAM161A, GAPVD1, FUS, KCNG3, ATP9A, FAM219B, CHAF1A, MAD2L1, LEAP2, DGKE, NCOR1, MLX, RPL37, PGK1, HMOX2, VWA8, RPS23, CDK5RAP1, PCNP, CNTROB, MND1, SSR3, PTGFRN, MTREX, HSD17B11, GMPR2, SUB1, BICD2, ECD, TARS1, LARP1, TIMM9, ATP6V1E1, EMSY, YTHDF2, MCUB, ERBIN, DPCD, MRPL17, TSLIG1, HELLS, EIF2AK1, PLAC8L1, COA1, HBS1L, MRPS11, BLTP3B, ADPRS, SUPT4H1, NAA20, HNRNPA3, WDHD1, TSR1, FDFT1, DNAJA3, MAGT1, USP40, DTL, PLEKHG1, COPS9, TMEM126B, ADCY7, COPB2, TRMT61B, ZUP1, E2F8, BECN1, USP34, YARS2, EIF3F, HMGN2, PEA15, GPKOW, PEX6, EIF4E2, UBE2E3, GJC1, AGTPBP1, C17orf67, CCDC59, SLC25A12, CSTF3, PAIP2, DST, ZNF143, BAZ2A, SCFD1, LSM14A, RIT1, MOV10, WDR44, KRR1, BMP4, PNP, UBR3, NAXD, TRRAP, SETD5, BOP1, DIPK2A, SYNE2, RAB39A, RARS2, ORC3, RRP1, TPRKB, RPL6, CDK5RAP2, OSBPL3, SHMT2, CSNK1A1, SUCLG1, AREL1, NECAP2, LBR, TMEM69, CAND1, CREB3, STK25, PRMT3, NIF3L1, RAB1A, DDX27, CUL3, PMPCA, TRIM71, SUCLA2, NUP155, MFN1, ZNF638, UQCRC2, USP13, NKIRAS2, PELP1, EIF4G3, KHDRBS1, MNAT1, PCM1, ACBD3, JAM3, CALU, EIF3H, RPS7, EIF3M, RAB14, PPP4R3B, OGFOD1, CEP192, XRCC5, TXNL4A, RNF40, CGAS, ITGB1BP2, TEX10, CEP78, PSMB7, OSTC, NCKAP1, EYA4, ZKSCAN5, PHF8, DLG1, WRN, KMT2C, SPEN, PSMG2, CDK17, TRA2A, YBX3, RC3H1, AR, EXOC4, PLEKHA5, CYB5B, PSMB2, KIF11, USP7, SNRPG, GNL2, DIS3, FAM199X, SYDE2, HIBADH, FANCI, PTCD3, TTC27, TLK1, ATP5F1E, GTF2A2, SRSF9, LUC7L, GPBP1, UAP1, MLH1, INTS14, GTF2H1, SLC30A5, TAF1D, YARS1, SOX4, RSBN1L, SEC24B, TCOF1, ATP6V1C1, DEPDC1, SNX2, MTX2, PDCD11, ABCD3, TTK, LAMP1, GMNN, NHLRC2, ARF6, FASTKD1, KAT14, COXFA4, CCDC88A, MRPS31, CCT4, NDUFAF7, NOL11, HSPD1, PREPL, NAA50, FANCD2, CRLS1, NUP85, PCBP2, ZFX, UBR2, UBN1, UTP11, RPS15A, FXR1, OIP5, PHF6, HDAC2, MPHOSPH8, RCL1, RPL31, ALMS1, DNAJB6, AKAP10, TRIT1, TOR1AIP2, ZCCHC8, DDX55, SCAF11, SRRM1, RAD23B, COPS7A, CUL2, TEAD1, STAMBP, DLD, MAP4K3, CAMK2D, PDAP1, PKN3, FERRY3, VPS29, ZNF106, OTULIN, EZH2, ASF1A, XPNPEP3, NKRF, RRAGD, TMEM248, ATP5PF, ZNF292, WWC2, CNOT10, DCUN1D5, KANSL2, GTF3C6, NCAPG, MAP4K4, PRPF38A, ABHD12, LARP4B, TSPYL1, EIF2S2, BCOR, PABPC4, PLAA, HIBCH, MCL1, SAP30, DDX24, THUMPD3, AK3, SLC31A1, NIFK, P4HA2, ECI1, PSMG1, SPRED2, AZIN1, GTPBP4, YY1AP1, TRAIP, RBM3, ZBTB40, RNF7, STK24, AP4E1, TPP2, H2AZ2, COX7A2, RNF216, USP14, EDEM1, PCBP1, PIK3R4, IDE, PGM3, USP28, SLC35B1, BRCA1, TAF12, MRTO4, BRWD3, TRIM33, DEGS1, DFFA, GTF2F2, MRPL47, UBE2R2, MKRN2, HECTD4, HMGB2, DLST, PI4KB, DDX56, VAPB, RTRAF, ADPGK, CD2BP2, KLHL42, SART3, SLC7A11, SRP54, TOMM40L, RBL1, RHEB, PIM3, GTSF1, CDC42BPA, VTI1B, ATF2, NGDN, ALG2, VCP, ZNF34, ZFYVE9, BTAF1, BRPF3, PTP4A2, CHD7, PMM2, RBM5, WDFY3, ZFC3H1, EFNA5, EMC4, FMR1, ATP10D, RFC1, PEX3, NUP160, ANP32B, SRBD1, EXOSC1, NEO1, SNF8, NAA15, MSL2, SCYL2, CCNY, RSRC1, ANAPC7, RBIS, UBE3C, TIMM23, ZKSCAN8, CHCHD10, HJURP, CNIH1, SUMO1, HSPA6, HSBP1, UQCC1, KIF3B, DHX40, KIF20B, GEMIN5, RAB12, TP53BP2, BUB1, PRKD3, EIF5

Column: supp_079469.122_Supplemental_Table_1.xlsx-Sorbi_semiextract_stress-Unnamed_1
Genes (519): HELLS, PRKD3, PPM1D, SNX5, SLC35D2, ZNF34, CS, TTC19, YWHAZ, RPS27, MAP7D2, PITPNB, RSL24D1, CSNK1G3, CCNE2, GTF3C6, UBE3C, YTHDF3, MZT1, KANSL2, RBMX, IFT25, PCDH17, MRPL17, EIF3J, UBQLN4, HECA, ID4, DIS3, ASPM, BBS4, CCDC138, IST1, FERRY3, HNRNPK, DDX20, UGCG, H2AZ2, SESN2, NUDT11, RPL7L1, SFPQ, RRBP1, CPNE1, TAF4B, CPSF6, MED13L, TDG, MRPL14, DERA, HMGB1, SPCS1, KLHL21, NUFIP2, GPATCH4, POLR2D, FXR1, WNK1, SDCBP, POLR1C, ITGAV, IFT52, ACACA, SUDS3, PAIP2, CSPG5, EXO1, CD2AP, STAG1, WDR3, CA8, SLC35B1, C6orf120, COPS2, ATP1B3, HDGFL3, CSNK1A1, EDEM3, HMGN4, TARBP2, SRSF10, RRP12, SLC12A2, QNG1, SYNM, H2BC26, PKN3, GFPT1, JARID2, DDX56, INCENP, NARS2, ELOA, NDUFAF4, RNF10, CUEDC1, CTNND1, TNFSF9, PANK2, RNF19A, MRPS7, ARHGEF6, MIX23, CCNT2, MYO5A, POLG2, KANSL3, USP34, HDAC2, TCERG1, ATF1, TUFT1, CNOT7, YTHDF2, CISD1, SREK1, TNPO1, ZFX, GCLC, PLCG1, VEZT, ARHGAP12, TRPC1, RBM3, NIP7, YBX3, CACUL1, ZMYM2, PTGES3, RHEB, CDC42BPA, SHISA5, NOP53, UCHL3, C5orf15, CFL1, RPS6KA1, TAB2, OSBPL3, TIAM1, ANKRD46, EIF2S3, ZNF622, PRMT2, PTP4A1, SNX27, ENAH, H2BC18, FASTKD1, GEMIN5, TMED5, PPIA, ANKRD42, PTP4A2, POGZ, ZNF251, PHF6, RAB14, PPP1R12A, FAF1, NUP35, TOR1B, ZNF619, YY1AP1, OVGP1, ANLN, UBE2S, UBE2N, TRAF4, PSEN1, ANKRD13A, MAP3K7, ZBTB21, SAP30, KTN1, INO80, MRPS6, MAP3K3, SIRT1, NPEPPS, ITGB1BP1, LMO4, TXNDC16, ZNF143, LYPLA2, TRIM72, ATL2, ANKFY1, GADD45A, SLC35A4, MYO9A, ITPR2, CNOT1, ODR4, DTL, SART3, UBE2K, ZSWIM6, DHX36, DYM, DDHD2, RGS10, FUBP1, ATRX, HBP1, PRPF40A, AGPS, UACA, RIF1, TAF5L, ZCCHC8, EFNB2, GNL2, CREB5, RRP7A, SMOC1, ANKMY2, ARG2, POLR2H, LPGAT1, CCDC18, TENT5C, SLC9C2, KRR1, ARIH1, REST, PHF8, POLG, RPSA, GINM1, HNRNPA3, KCTD12, PM20D2, REXO2, DUSP14, RPS29, MUTYH, TEAD1, TOMM20, RIOK1, C1orf122, NOLC1, LAMP2, SLC31A1, TSPAN13, PCNP, RPF2, AMPD2, BCOR, ARL6IP6, AQR, DERL1, WAC, CDK2AP1, ABI1, CDKAL1, RNASEH2C, TMEM230, TMEM263, SLC2A1, PDE8A, MFN1, VAPA, PI4KB, SELENOS, CLIP4, ELOVL3, CDKN2AIP, POMT1, CORO1C, ADAMTS1, KLF3, FKBP14, TBP, MCL1, EPHA4, ANKRD26, RBM5, RAPGEF2, LEMD3, TOB2, CBX5, TRIM33, B2M, GTPBP4, SRGAP3, BTG1, PDCD4, SRSF6, FNBP1L, CHD2, EXOSC6, IRS2, EGR1, SPAG9, LUC7L3, WDR26, MYLIP, CCDC182, YWHAQ, HNRNPA2B1, YTHDC1, PPP2R2A, SNRPE, TGFBR1, RNF19B, GCH1, AZIN1, CREBZF, UAP1, BAZ2A, ZNF621, SETD3, SLC35F5, INTS7, KIF5C, CAPN7, RBM15B, FMR1, MARCKSL1, CNOT6, NUDCD1, UBR3, CHSY1, RNF40, MFSD11, ZFAND6, BZW1, GLS, STRN3, RC3H2, RAB42, HOMER1, MAPK1IP1L, BCL2L11, CDK13, IGF2BP1, IPO7, GTF2B, PEX5, RASEF, AGPAT5, ENSA, RBM26, NEU1, GGA2, HECTD3, POLR3B, SAFB2, IRF2BP2, POMGNT1, NIPA2, CELF1, STK24, G3BP2, UBE2A, LSMEM1, MXI1, EIF3F, METAP1, LUZP1, ZIC2, CEMIP2, LARP4, TXNRD1, RAB35, ITGAM, ELF1, EIF2A, NCKAP5L, LAMTOR3, AKIRIN2, ATP1B1, BBX, GSTM3, WDR82, TASOR2, RPL3, ARPP19, NANS, YPEL5, DCPH1, TPP2, TOP1, DENND4A, SERP1, KMT2C, RBM25, SESN3, CCSAP, KLF5, NCAPG, SUB1, TOR1AIP2, SPTLC1, C6orf62, POLR1A, ZUP1, NKRF, FGF18, SGPL1, AP1AR, PELP1, TIPARP, EGLN1, RC3H1, LRRC41, INTS6, DIMT1, GMEB1, SRSF4, USP10, CEP57, FANCB, DHX15, STXBP5, AMPD3, ABL1, CLIC4, OSBP, AP1S2, RRM2B, PRPF39, DLST, MRPS31, CTPS2, SRSF9, CYB5D1, CAND1, EXT1, UQCC1, UBQLN1, DDX31, P4HA1, ING3, KIAA0586, KIFBP, EEF1A1, FAM216A, GPBP1, ZRANB1, USP11, NFATC3, ACTR3, SMC5, DCAF6, CDK19, SRSF3, IDI1, HNRNPH3, HNRNPDL, RAB6A, TRA2A, EZH2, PSMC5, NFRKB, HYCC1, BICD2, PTCD3, RBBP7, MRPL42, ZDBF2, EIF5, NCBP1, VPS54, UBE2V2, ARHGAP5, IER5, FAR1, KDM6A, PANK3, APOO, PNN, MAPKAPK2, TOR1AIP1, NOP16, ADI1, MOBP, EPB41L5, ORC6, SYF2, NUP155, ACAT2, SLC71A2, MTFR2, UBAP2, NR1D2, ZNF703, SURF6, SLC7A1, ORC2, MRPS23, EIF3E, RPS12, CSTF3, SKP1, PPP2R5A, HELZ, SMURF2, STT3B, TSR1, FRAT2, FBXL3, PUM2, FAM13B, SNX31, STRN, SLC16A10, RBM4, RAB7A, SUCLA2, ZNF219, GNL1, NUDCD3, RAB9A, SMC4, SLAIN1, EIF4A3, EPB41L2
